Paper: PMC12673795 (part 2 of 7)
Source: Rummagene, which extracts columns of genes from supplementary tables. Genes are given as human symbols even where the study used another organism, and not in the table's order.

Column: 12967_2025_7353_MOESM1_ESM.xlsx-TABLE_S4-Unnamed_1
Genes (1964): DRICH1 SRP54 CNKSR3 SAP30L SARDH XPR1 TP53I13 ATF1 ISOC2 PTGS2 SKIC2 MED1 FZD3 BATF3 HSD17B14 CALM3 ACSS2 SNAP23 USP8 SUPT20H DDHD2 NAGK ISOC1 MAU2 CCDC12 FABP3 PAQR6 SURF6 STAM MYOM1 PPP5C B3GALT6 ADORA2B GNA13 SPOCD1 POLE3 ALDH18A1 SUN1 ANK3 CDRT4 HAL NUBP2 LYPLAL1 AQP9 CCDC88B ZFYVE26 ERBB3 CPAMD8 KLHL29 PEAR1 OGFOD3 KCNJ15 ZKSCAN2 ADCY7 ZDHHC6 DEAF1 GAN IRF3 ZSWIM5 SPAG1 DTX4 HAUS1 PLOD1 CDK5R1 PJA2 TRIB2 NEDD4 SNAPC5 SACK1D TRPC3 CENPK ZGPAT ARRDC4 VCL BTD CARMIL1 AKR1C1 TRAF3IP3 SLC12A4 NR4A2 SNRPA ADAM8 TVP23C PROS1 RMC1 LY9 ZGLP1 GINS2 TRABD2A PAK4 PRDM15 GAS2 UVRAG F2RL3 ZNF25 FRS3 ZNF496 GPR20 SNAP47 VPREB1 CHSY1 WDR37 CDKN2D SPRTN PPIL3 FAM13A ARPC1B GEN1 MYBL1 IFITM2 SEC14L5 PPIP5K2 DNAJC27 RHD DOCK9 CDK13 U2AF1L4 USP14 AKAP11 SIDT1 KCNB1 GNAQ ATP8B4 CMTM6 SMIM30 VSIG10 RAP2B FASTKD1 DHX35 DRC9 SPI1 DBNDD1 EIF2D ITPKA C5orf58 ZNF333 SAPCD2 RNASEH2B ABCC3 PES1 NAP1L4 TAFA2 SNX5 ASXL1 ECM1 CD101 SOX8 MARCHF10 GPR65 COPS7A MINDY2 TMCC2 ADIPOR1 HMGN3 GOLGA8R ARL8B BRK1 ABT1 NFATC1 CNOT12 ZRANB3 RAE1 AP1M2 DERL3 THOP1 THBS3 AKR1E2 WFS1 GLTP ACIN1 CD226 SLPI SELENOK CERS6 NR2F6 MUC20 CYB5R1 UTP4 TM7SF2 NSMCE2 CCNL1 LSM7 WBP11 RTN4IP1 DIS3L PHC2 KDM5A IRF1 IPO8 SIAH1 SLC49A3 NEDD1 NDUFB1 SESN3 HMGN4 PIK3R5 PDK1 WDR18 SLC7A5 CYB561D1 LST1 B3GLCT PAK1 ARMH2 HLA-DQB2 CCDC137 TMPRSS3 LARS2 OBSCN SUSD1 SGK1 SHPK TXNDC15 CIPC SEMA6C NKIRAS2 RBBP8 FAM135A SLC29A1 ACD RHOU COPA SLC35A5 NUMA1 TPSD1 ESD ZNF880 CTBP1 SAR1B ITGB1BP1 ETFA DNTT EBPL ARHGAP5 FRY CD164 ZNF248 TMED6 NTN5 WWC1 ZFAND2A PGAM5 LIPC YES1 LPIN2 HSP90AA1 PRXL2B MICA GNPTG WFIKKN1 SLC35E2B C1orf50 SERPINB8 EPHX1 RNF167 RABGGTA PRRC2A TSKS RNF34 PPME1 RBFA OSBPL3 LAT2 CELSR3 C2 NDRG1 TMEM120A GIT1 PIDD1 LRRK1 SLC26A6 TAPBP S100A10 BTN2A1 RPL13A NCOA7 STK39 DHX32 GEMIN4 ABAT GNPTAB LRWD1 NIT2 COX11 DNAJB9 DCP2 DUS4L REEP1 EOMES TMEM127 RAB2B NAPB UBE2G1 GUSB CD300A ST8SIA4 AGER AHCTF1 ZFP62 CLN6 ANKRD42 SHE NAT10 PDGFA GCM1 ING1 ANKZF1 CD58 HOXA2 IKZF3 TMEM92 KLHL7 ADAMTS5 MPZL2 IL33R NAV1 NDOR1 LTAP1 CDH2 PUS7L RNF175 BECN1 RCL1 CLTB LACTB LTBP4 CD70 GIN1 DOCK3 RINT1 ZNF544 POLR3H WDFY2 ANKLE2 EXOSC6 SPECC1 YIF1A SFN SCAPER LIG3 SCAMP2 SLC31A1 COMMD8 EXD2 DCLRE1B DHX58 NHSL3 RPS23 CA2 MYBPC3 NBPF3 ASB8 MARK3 NFKBIL1 NIP7 DOK4 UBE2L3 KDELR1 CYP4B1 ARMC3 FSTL3 REV1 TCP11L1 G6PC3 SPPL3 ZNF683 DDT SELENOO TECPR1 TMEM81 LGALSL PSEN2 MTDH BCAS1 C1QTNF6 RNF44 NAPA LILRA2 TIMM21 DBNL ADAMTS6 INPP5B MRPS31 ZNF84 EPC1 TTC7A AXIN2 ALCAM PDE6H PARG MOCOS SGPL1 ITPR3 ZWILCH TUSC1 ADAP1 ARFIP1 TYMS MBLAC2 SLC35D4 CEP68 CDC123 ELMO3 CORO6 PTDSS2 ORMDL3 METRN STMN1 FTH1 SLC48A1 NUDT22 VPS33B LIMA1 CSAD HADHA CHORDC1 KATNB1 SIGMAR1 MRPL21 HECW2 LIN37 IK PRXL2A PGAM1 PARVG CSE1L CYP21A2 HLA-DQA2 MED27 TMEM160 ZDHHC7 GATAD2A ITPRIP NPAS2 MAP3K5 EFCAB5 MARCHF8 MT2A SPIRE1 PSMD1 TAS2R5 ITGB5 LUZP1 EFNA5 PIK3R1 NHLRC3 SUN2 KANSL3 WWOX ITGB1 ATP5MC3 KDM3B R3HCC1L FHL2 SNX11 NAV3 PRDX3 FBLN5 MROH6 MESP1 ATP5MC1 CKM MBP MRPL32 ATG4B RUNDC3A CRACR2B NOC4L LY6G5C C5orf34 AK5 SUPV3L1 CRYGS TMTC3 CCSER2 NME7 CDC25B RNF168 TNFSF13 STARD3 HEATR5B KIAA1328 NEGR1 FAT2 TOP1MT STOX1 A4GALT CPQ MSH6 NSD3 MEFV MCM7 ZNF142 ACSF3 SFXN3 EMC9 CDK5RAP3 SIRT1 SLC23A3 RCBTB1 FSD1 ZNF121 ARFGEF1 ZNF780A EPHB4 NAAA ZC3H12C GLDC BCAT1 INKA2 SUGCT OAS3 SAXO5 CORO2A PCYOX1 APOM DNAJA3 HLA-DOA FXYD2 CXCL5 SCGB3A2 LNP1 MFAP3 COPB1 ISM1 INPP5D NPIPB4 ZSCAN26 DYRK4 TDRD12 TMEM9 RMI2 VIPAS39 CEP128 USP47 PPP6R1 PEDS1 CERS5 HSDL1 NFE2L1 PRKAB2 NIPSNAP1 DEF6 C1orf21 TRMT112 CEP152 CTLA4 EMILIN2 TTC14 RMDN3 PAAF1 TRAPPC2B NAA38 CCDC106 ADAT1 ITGB7 FAAH UBQLNL PAFAH2 SLC35B4 ZNF304 LONP2 MMACHC TMEM88 GCNT1 ABCA1 CPVL SIPA1 ELAC1 TRAPPC8 PRKCE NDST2 CCDC167 KDM1B NIPAL1 BMF NOPCHAP1 CTSB UTP14C SART1 FN1 IRF2 NOL6 PER3 USP22 PSME3IP1 HLA-C DENND3 SLC30A9 CRYZ BLOC1S2 BORCS6 COL11A2 ISCA1 INPP4B PWP1 HDDC2 UFSP1 ORC5 CPEB2 DRD4 ABHD5 MBLAC1 FBXL13 IGHMBP2 PHACTR4 BACH2 TRIM7 WDR5B ABCA5 SLC44A2 IFT140 SH3BP5L PPIG NUTM2A EPHX2 OAF MMEL1 SLC20A2 RPN1 CLIP3 IGFLR1 GRIN3B RPS26 VPS35 TRIB3 HTRA2 KANSL2 SLC35E4 NAA35 SF3B5 SHTN1 MCCC1 TGFBI SLC22A5 PIAS2 MYBPH SMPD2 PPIE AGMO GRWD1 PSMB8 FTSJ3 KHDRBS3 EHD4 NUDT17 MADD CMC2 KIR2DL1 U2AF1 TIA1 NELFE LRRC4 RIN1 CCDC85A PLEKHG1 EEIG2 RBBP9 ALG3 GOLGB1 UQCC2 CLPTM1L MDN1 LRATD2 GALNT14 SLC10A7 DMAC2L PLEKHA3 STRADA TCEA2 TNFRSF18 SRR BACE1 IFT56 AMZ2 CCDC62 LRGUK CFDP1 RAVER2 CCDC152 ETFDH NIF3L1 PALD1 IMPA2 RPL9 DCXR GPR183 SLC66A2 UBE2O HLA-A YME1L1 LMBR1 TVP23B SLC33A1 SPTBN5 PREPL ORMDL1 DIAPH1 MPC1 SLC7A1 SEC23IP KLHL3 IL16 CISD1 BCO2 LRRC8C ASCC3 TGFBR2 RELT SPACDR FBXO31 SF3A3 CDC16 TLR5 SAAL1 LRIG2 DDX50 RAB11FIP5 RCAN3 KCTD6 POMC POLR1F MYO3B SMARCD1 EIF4A3 MCOLN2 FOLR3 MAPK9 DRAM1 KIZ MCMBP GSDMA NUDT9 TMEM123 UBE2I AOPEP BDH2 VILL CLNS1A TMCO4 RAB11FIP2 P2RX6 CCZ1B SEC13 PNPT1 CCNA1 TNFSF4 CPNE8 SRA1 ZNF623 OSER1 GPR19 PNMA1 RNF10 PRKCH PTK7 EHMT2 TRIM56 IMMT TNFRSF10A ANO9 GLYCTK SLC25A46 MRPS7 KTN1 SRGN PKN3 VWF ATP5MF NRROS CCAR2 C3 PCNA RNF40 CHLSN NSL1 HAUS4 TM7SF3 DCAF4 JSRP1 CRTAP PDGFB DNAJB13 HCK ATP13A4 KL STBD1 NOP10 TAF13 DDX60L GMPR2 DAP3 FSTL1 PLXND1 DSC1 PRRT1 MAPKAPK5 HPCAL1 CDV3 EEF1A1 SPATA20 FDPS KHNYN NDUFA2 HPSE RHOD TSLIG3C RP9 PTPN13 P2RX7 TRMO ANGEL1 SMIM14 PGAP3 IRAK1BP1 ZNF589 TMED2 ARRDC1 TRIM59 NCAPH2 CTNS SERPINB6 FBXL20 AGA F2R UAP1L1 KLHDC8B ATF6B AP3D1 SLC8B1 APP TMIGD3 PDE3B DHRS13 NAALADL1 MCM6 SKA2 UBP1 GPNMB VCPKMT GPR68 PHKB WWC2 CEBPG HMGN1 MGME1 NPEPPS PRKD2 CYB5R3 DMXL2 PTPRC FZD1 ASAP1 NME6 KIF2A CHD7 INTS4 SFTPD INKA1 PLAGL1 DNAH6 BDH1 FEZ1 TMEM259 MARCHF6 ZMYND8 EIF2S2 CHST15 DSTYK SLK MX1 GDI2 ARSB PILRB PSMB4 F11R BCL2L13 SPDYE2 BLMH NCAPG2 SCYL3 SNX19 ST6GALNAC6 MPO NCKIPSD CORO1A DAGLB ZNF429 GFOD2 DBF4B STAP2 KAT6A CYTH1 AK1 LSM2 CHP1 ADGRB1 PINK1 MT1F SIRPB1 FCRLA USF1 UQCRC1 ACBD5 SIRPB2 ANKRD54 ZNF717 CLCN7 PTP4A3 FANCE TCHP RDH11 PPP4C PXK RNF5 EMC1 NDE1 NDUFA10 MAPKAPK3 ALPK3 ZC3H6 ACADM CCDC154 TRARG1 COL18A1 CPNE3 EIF2AK4 CNTROB TDRD9 CD34 TFCP2 KCTD15 CORIN NOMO3 TSNARE1 CCDC134 PABPC1L TREML4 TYW1 SMIM19 ZSCAN21 RPL7L1 KCTD11 GGCT GBP5 ADGRF3 EML2 TSEN34 ZCCHC17 CNR2 BFSP1 CTSC SLC25A28 BCAR1 ERICH1 UBAC1 SERPINC1 ZNF831 ADHFE1 ADD2 CAPNS1 DNAJC5 ZNF224 SFXN1 RACGAP1 DCPS STAT5A HERC4 IFFO2 TAF1C SLC39A8 LAMP3 USO1 CHAF1A ATG4C COBL CASD1 BMPR1A CHN1 UPK3A SUOX ARHGAP33 C19orf47 ZNF217 GTF2H1 LSS MYO18B MCM9 CCER2 PRSS16 PBXIP1 UROD FASTKD4 COPZ2 GCNT4 PHACTR2 KAT2B CD300LF URGCP PKD2 BEST4 IVNS1ABP ASPHD2 BCAT2 SP1 VANGL1 FMNL2 CROCC XRRA1 AXIN1 PI3 SLCO4C1 TMEM50A SELENOW SLC22A31 SHMT1 GET4 CSK EFR3B TTLL9 CDKN1C SLC22A4 TDRD3 CNKSR1 GTF2E2 SKP1 PPP4R1 CEP85 CYP11A1 RPL36 ZNF202 CDKL1 ELP2 ZNF28 RND1 NFXL1 LGALS9B PTK2 RBM6 C3orf38 SCRIB PCDH8 TPD52L1 TMED4 MAF1 C4A HOXA5 METTL18 SLC35G5 ITPR2 AKNA DZIP3 IKBIP BMAL1 HAS1 SCNN1D DCAF12 ACTR1A RHOC LRRFIP2 SLFN5 PLEKHO2 LACTB2 MTNAP1 CLCN1 BIK CARD16 PKDREJ ZNF514 SOAT1 TRERF1 MDFIC WNK1 NEK1 GCA EXOC4 TUT7 THAP5 TMEM150A CDC25A TSPOAP1 CFAP410 XXYLT1 CSTA HNF1A PLEKHG2 ADCK2 LHFPL6 CAPN3 TSFM NME8 CDO1 CERK DPEP2 KRTCAP2 RNF130 SMARCE1 PLEK EFL1 COL5A3 FLOT1 FAM153A TCF25 EPG5 MN1 ITM2C YY1AP1 AKR1C2 DENND2C CSNK2B USP38 TNFSF14 BABAM1 CPT1B TMEM154 MPI PUS7 SLC24A4 POLR2E PRICKLE1 CHCHD7 PRKAG3 C17orf75 B3GALNT1 SLC22A3 AFF3 CLDN10 AHNAK NPTX2 NFE2L3 SENP6 ZBTB22 FPR3 NOAZFP MAT2A MYT1L HSPA6 DNAJC21 CLHC1 ZDHHC11B CLEC16A INTS8 PRR13 MED20 FERMT3 CLIC4 GNG8 GLI4 P2RY2 TMBIM6 POLM RTN1 ADAM23 STOM BAIAP3 ALPK1 ZSCAN2 CASP9 BRD2 RYBP FOCAD RCAN1 MAPK8IP1 ARHGAP15 ST3GAL6 TEFM CYP2S1 ADD1 COX20 MAP4 MCM4 TEK SLC16A3 HILPDA PTCRA GIT2 ARFGAP1 SETD4 RET NMD3 LRRC57 NUDT19 RUNX3 CHRFAM7A GYG1 DAB1 VDAC2 PHAF1 C9orf85 SYCP2L SLC25A24 MARVELD1 KLHDC3 PI4KA INSC LIMCH1 DDAH2 RFC5 ACBD4 ANKDD1B TESPA1 TRIM10 ZNF550 CD81 AMFR REXO2 PPP2R3C GPANK1 KIAA0753 SERPINB10 ENTPD4 NUP54 CNPY4 MTMR10 C4B CUL9 CCNJL LRIT3 ZNF571 RUNDC3B UGT2B17 SLC25A13 CYB561 GALT NLN C11orf24 MRPL20 CENPW MSRA SMIM26 C11orf21 CRYBG1 SP2 GAA ATP5F1E CFAP58 CCDC24 GSDMB ZNF707 ENOSF1 COX5A RPL22L1 MRPL35 NDUFA7 IL2RB TRIM24 VAPB C5orf63 YWHAH CD2AP YRDC LAPTM5 CCN2 SC5D TTYH3 RGS3 BAG4 TOP3A STON1 RUFY3 PDLIM1 FBXO44 TMEM254 PLAGL2 CNNM4 LRBA SUMO3 SMAP2 CREBRF RPS6KA1 VNN2 PCSK5 GBE1 AUTS2 AZI2 IFNAR2-IL10RB BRI3 MASTL OGFOD1 CXCL10 TTC27 SETDB2 ARL6IP5 SCAF8 ULK3 GPR55 APOBR SALL4 UBTF ZNF302 GIMAP8 SRPK1 IMPDH2 RBIS GPSM2 COPG1 RIPOR1 IST1 GOLGA4 THNSL2 ELOF1 PCK2 UGT2B11 MAP3K7CL AANAT BZW1 CCR4 SERP2 GET1 DENR TC2N DUS2 MBOAT4 ERAL1 GYPC TENT4B MMP11 NAE1 VWCE EML6 QRSL1 DDX59 HIP1 RARS1 SULT1A1 SYNM PRELID1 TNKS B4GALNT3 LGALS9C CDK12 GAL3ST4 SEC23B BLTP3B RAD21 RPTOR LSR UBE2Z KLRC1 TPM1 USP13 POU5F1 MEIS3 SMIM1 PDCD5 TIPIN TEP1 C11orf68 RGS6 HELZ KCNJ12 PRKG2 SPX TIMM22 CALM1 STK17A ME2 PNP TEC MAPK8IP3 NUDT5 ALS2 NFATC3 HLCS MYLK4 PRKCA KIAA1191 RPAP1 PRXL2C TMEM158 GMDS PDS5A GADD45B MSR1 BLVRA ALG11 KCTD13 JDP2 ADM2 PTPN1 ANXA2R DPY19L2 ENGASE GAB4 RETREG2 DHTKD1 NSFL1C ANKRD50 VXN MAP3K8 SCGB3A1 PHLPP2 CNOT6 CLEC7A ZNF425 GAS6 MYOF DNM1L DHRS1 HOXA3 EPS8L2 S1PR1 NANP GCHFR HEATR3 PPP1R21 RAB14 PNRC1 PISD CDKAL1 CFAP36 GNPDA1 ALKBH4 TMEM176B GIMAP7 GSDMD PPP6R3 HSD17B7 NBPF1 DEFA3 CCT8 IL12RB2 NPIPA2 RNF13 EEPD1 INO80E EVI2A OPN3 TMED1 ARGLU1 ESR2 SCFD2 C1QA ANAPC13 KLKB1 CACNA2D3 ZMAT2 CLEC3B CDC26 AGAP1 EVA1B ERCC8 ANP32E SLC9A3 C1orf174 ARHGAP12 DEXI NEIL2 AKT1 GCNT2 CPT1A C12orf43 BST1 MLH1 GIGYF1 DRAP1 ABCC2 PHF14 HADH DEPDC7 WDR41 NUP160 CLEC18C HIGD2A STX16 MTRR IL6 AIFM3 DNAJC5B SLC35B2 POLR2M NUTM2D IER3 ITGAM MARCHF5 PCNX1 PIGP C12orf60 ALDH2 ZNF532 SPINK8 MYO1D GYPE JMJD7 DENND4B SEMG1 DSTN RPS18 CAAP1 PPWD1 CHI3L1 MAN2B1 TLR1 APEH TBKBP1 TNFRSF4 ARHGEF11 MOK CEP104 AAGAB HACD3 OSBPL5 TMUB2 RPS6KC1 NAXD ABCA7 HLA-DQB1 AMIGO1 STAB1 KLRD1 C10orf88 RELCH GABBR1 ZNF184 MAPK3 UCP2 VGLL4 SELENOT IL12RB1 INCA1 TRANK1 CDH1 RETREG1 FKTN KLHL9 ZNF480 ZBTB14 TNFRSF14 HELLS TM9SF2 CLPTM1 SLC22A23 AIG1 INO80B DCBLD1 LINGO4 RPS6KA4 RFFL B4GALT4 KLHL42 ANKRD26 NOS3 RPF2 TMEM42 NCOR1 GPR108 ANAPC5 ATP6V0B NIFK C1orf122 PARK7 CD177 PLA2G4B SLC30A7 LMBRD2 HS1BP3 RRM1 ORAI2 ETV6 LPAR5 DDX10 CASP1 LRRN1 UBR5 CMTM3 RNF220 DDX11 ZSWIM7 ZNF737 HLA-DRB1 ACP3 PMEPA1 FAM241A RSPH3 TNIP1 FCAR C9orf152 TMEM260 RPRM STK11 SPAG7 KIAA0586 SPATA6L NARS2 NUCB2 ZNF721 GAK SCAMP1 RPS6KB2 TNXB SLITRK5 SENP3 LBX2 XRN2 HEXD CCND2 FOXP4 PTK2B EVA1C SCARB2 EXTL2 CKAP4 ZNF738 CD48 NME4 ST13 HNMT ATP13A1 CD300E TTC5 FPR2 XPNPEP1 BTN3A1 HROB TRIM35 RPS8 CHD4 DSP TMEM14B MT1X ATP5MJ KPTN RITA1 TMEM87A UCKL1 VPS50 PHLDB3 TLCD1 PDCD1LG2 NLRC4 RNH1 MSANTD4 ARHGAP10 UMPS NEB CD247 PRMT7 ARHGAP18 ARHGAP1 MYO10 TSHZ3 LAMA5 CDHR1 DCLK2 ICAM5 CPPED1 FBH1 DHDDS ZNF654 ARRDC2 CHST13 TOMM40L TCF7L2 CHCHD10 CYP27A1 UBE4A GSPT1 CR2 PROCR TMEM116 FAM120AOS PIGV FBXO41 PIGL ZNF284 IFNLR1 GABRR2 WIPI1 TRPV4 RPA1 TADA3 ZDHHC2 TTPAL DDX56 USP36 VAMP8 RHBDD2 CDC42EP3 DYNC1LI1 HSPBAP1 TRADD CYP1B1 FAM174A AMPD3 GSAP PGM2L1 SLC36A1 TANGO6 CATSPER1 COQ2 NCSTN REG4 PYROXD2 LMNA ABHD10 ARHGAP25 TSEN54 HADHB SLC35B3 TCF19 YBEY HPS5 RAB33B BTBD3 UBAP2L DPEP3 GPX3 HPD SLC25A23 XPNPEP3 LZTR1 SUPT5H ARPP19 VIRMA HSBP1L1 DCK RCSD1 TGFBRAP1 TRPS1 ELF1 BRD7 CXCR6 ARID5A SPAG9 CYP4F3 PTPN22 FKBP15 TRPM2 HOXA1 RNF38 DPY19L4 ANKRD6 CHN2 TMA7B PITPNM3 JKAMP PRTFDC1 IRF2BPL NTPCR DARS1 ADRM1 FLT4 LRRC61 XPC PADI4 CEP41 CCDC77 FBXO21 PRKAB1 NDUFS8 GIMAP4 CFAP44 SNRPD2 SIRT4 HKDC1 PPIL2 RSAD1 CCZ1 NIPSNAP2 ARHGAP24 YWHAG KNTC1 SPRN IRAK2 TMX4 COA4 NUP205 SLC17A3 COG1 SLC35F5 WNK2 FAM20C PTGR3 IER5 PACS1 MSRB2 ABHD15 CLIC6 ILRUN CCDC86 XRCC1 ELOVL7 CCNE2 PGF HBP1 YPEL1 LPAR6 ADAMTSL4 UBQLN1 ASB1 C10orf105 CEP170 CDK15 INPPL1 BRPF3 DCHS1 TXNRD2 USP31 DDX43 PIGM ZNF26 WDR55 ZFP90 FBXO33 TMEM9B DPYD TBC1D2 TMEM167B SZT2 VPS35L PARD6A CD83 RAB31 SNRPB CGGBP1 LCA5L TAF4 FPGT-TNNI3K CUL7 POLB RPS9 COG5 TMCC1 TRABD C19orf84 PPP2CB BTN3A2 IFRD1 BIRC3 CBX6 PSMG1 ITLN1 NDUFB2 IRAK4 CDCA7L ABCA2 TENM4 SLC38A10 APBB1IP KCNJ11 POLR3B CENPV REX1BD ERLEC1 PAFAH1B2 TP53INP1 IFT54 MAPK14 RAB37 RFC4 CACNA2D2 TNFRSF13C UGDH ADAM15 CHMP3 TRDMT1 STX8 RPL28 HTRA3 VCAM1 TUBB NELFB RAB12 ARSA ZNF586 RYR2 MFSD12 CTR9 SPEN BCL6 ZNF223 OXER1 ZFP30 LNPK AP3M1 VCF1 N4BP2 AKAP7 RABGGTB EIF5A KCNMA1 CC2D1B N4BP2L2 TBC1D9B FAM20A PKNOX1 CNN2 EFCAB14 RAD23B CRLF3 TMEM97 ITGAD LAMA2 MYO5B H2AJ SAMD9L TRIM52 SMAP1 PSMB7 SEPTIN4 TMC6 GCC1 HSD17B12 PRPF38A AIFM2 RAB2A RIOK1 LAMC1 MANSC1 LRMDA ELAC2 KIAA2013 SF3B1 ACAA1 GTF3A POC1B EXOSC10 ANK1 HRAS AFF1 HS2ST1 CBX7 FSTL4 WRAP73 CASP5 H2BC15 PLXNB2 BMPR2 CLIP2 STEAP4 TEDDM1 TPSAB1 SLC33A2 WDSUB1 TAPT1 RWDD2A TBC1D8 ATP6V0D1 FLYWCH1 SLC22A15 ID3 LDAH TBX6 COMTD1 CCT6B MSANTD3 GPX4 MT1E STRN3 SLC26A8 AP2M1 ZSCAN9 SASH1 SF3B3 KDM6B USP6NL CTSH YPEL3 CKAP2 TINCR KIAA0513 ECT2L EPDR1 STIM1

Column: 12967_2025_7353_MOESM1_ESM.xlsx-TABLE_S4-Unnamed_13
Genes (1967): ERICH1 NPIPA2 ORAI2 HOXA5 RPS18 TGFBRAP1 PTGR3 RAB11FIP2 ACAA1 STARD3 HMGN1 FMNL2 UPK3A IKZF3 KCTD11 PTPRC MCM6 SCAF8 KIR2DL1 CCDC167 TMED6 OSER1 NDUFA7 CORO6 FBXO44 DEXI TPSAB1 EOMES SPINK8 PAK4 ANKLE2 FAM20A CENPK ZNF654 WWC1 VGLL4 CSE1L IVNS1ABP MFAP3 DCLK2 PGAM5 H2AJ MSRA ARL8B SNAP23 GET4 SNX5 TBX6 NR4A2 CD83 DBF4B CD226 ALCAM BST1 AGAP1 LRBA SPOCD1 STRADA LBX2 PADI4 GPR55 NAPB GSDMD CRYBG1 UBE2Z CHD7 BCAT2 LAMA2 RMDN3 LIN37 CYP1B1 CDC16 LY9 SMIM19 TPSD1 SLC22A31 CRACR2B BABAM1 SPX SLC38A10 OGFOD1 ANAPC5 BCAT1 ADAMTSL4 STAP2 SASH1 ABT1 SELENOK PRXL2A NIPSNAP1 SCGB3A2 TMEM254 TRPC3 CFAP410 KTN1 APOM IFRD1 ERCC8 MT2A ASB8 STK39 TRAF3IP3 LINGO4 CYP27A1 AIFM3 ANP32E AKAP7 ST6GALNAC6 CA2 IST1 ZGPAT PCK2 CCDC12 TRIM59 SLC25A46 BDH1 STK17A SMAP1 TC2N ANO9 CTLA4 NUDT22 FBXO33 CTBP1 ZNF302 MTDH CNTROB TEK LTBP4 PIDD1 TRPM2 IK PRKCE ACD SUPT5H DOCK3 PLAGL1 PIK3R5 OGFOD3 PAK1 WDR5B KANSL3 PPIL2 AKR1C2 BZW1 OPN3 CRYZ CISD1 CEP152 PSMB4 KAT2B DZIP3 LOC124900217 EFR3B NELFE SLC22A23 LRRC57 GPANK1 CHST13 TMEM50A UGT2B11 CEP128 ACSF3 FKBP15 ITPRIP MESP1 LRRN1 KIAA1328 PREPL YWHAG NTN5 FBXL20 RP9 HPSE RPS26 MBLAC1 USP13 CNNM4 ZGLP1 ITPKA MRPS31 PNMA1 ADAM23 GPR19 YBEY CERS5 RFC5 RPS8 RBIS RCL1 PDGFA ING1 KLKB1 USO1 DCP2 NME7 SLC25A28 PNP KHNYN ANKZF1 PAAF1 HSDL1 FABP3 GPR65 RAB37 DSTYK ERAL1 CARMIL1 HEATR5B AKT1 CKAP2 PPWD1 RAE1 PGAM1 CKAP4 NFKBIL1 PARK7 XPNPEP1 DDX10 RUNDC3B SMAP2 CLN6 DNAJA3 PTCRA BTBD3 DHRS13 KDM6B RPS6KA1 PPIP5K2 TNFSF14 PHACTR4 DNAJC21 KIAA2013 CHST15 FLOT1 GAK GNPTAB CDHR1 PTK2B SLC25A13 REG4 THBS3 TMEM14B C12orf43 RMC1 WDSUB1 TNFRSF10A COBL TRERF1 CCNA1 LAMP3 MUC20 HROB FOCAD NAGK ETFA NAPA C11orf24 UBQLNL GATAD2A DENND3 HDDC2 GCNT1 TADA3 IRAK2 ENTPD4 AKNA PTK7 CCDC88B ZFAND2A MYO3B SLC35F5 SLC22A15 CHRFAM7A PCNA ANKRD50 SFXN3 CDRT4 RHOU CLIP2 ORMDL1 NOMO3 OBSCN RPRM HMGN4 RBFA LRRFIP2 PWP1 SH3BP5L FAM20C GPR183 YY1AP1 MSH6 FAAH SRP54 PXK VCAM1 NCOR1 TEP1 SEPTIN4 PRTFDC1 SFXN1 ZKSCAN2 ARPP19 H2BC15 ABCC3 SACK1D ANKRD54 ALDH18A1 ANKDD1B DEAF1 TENM4 ADAM15 EPG5 NPEPPS DENND4B SCAMP2 SLC66A2 CRYGS FBXO21 COX20 POMC FBXL13 ALKBH4 CLEC3B RPF2 DHX35 XPNPEP3 THAP5 CYP2S1 RAD23B CBX7 WFS1 SMIM26 ISOC1 HMGN3 MOCOS FAM135A TNIP1 SLC35D4 HLA-DRB1 TBC1D9B TMED4 ESD ZNF26 SF3B1 INCA1 DDX60L DCAF4 RPAP1 TMEM81 ZNF84 CCT8 LIG3 PDCD1LG2 SCYL3 ISM1 ARHGAP12 TRIB3 SELENOW PDE6H CSK CYP4F3 METRN PBXIP1 ASPHD2 INPPL1 SEMA6C FSD1 NSMCE2 U2AF1L4 SPRN TRAPPC2B CPAMD8 TNFRSF4 TRABD TAF1C RIN1 NUTM2A CD300E EHMT2 CORO2A LST1 RAB31 PMEPA1 CENPV FDPS ACIN1 TFCP2 MCMBP AOPEP CD58 FLT4 SAAL1 SYCP2L SLC35A5 SPATA20 TMC6 LRIT3 PDGFB SCAMP1 KLHL3 HEATR3 AHCTF1 DIS3L MRPL21 BFSP1 MT1X HTRA2 MAPK9 DUS4L GSPT1 PRKAB2 TCF7L2 SOAT1 ZNF880 CPVL NOS3 NPAS2 IFITM2 TNFRSF13C KAT6A CCDC134 HLCS C1QA SGPL1 CYP4B1 LY6G5C TTC14 CXCL10 PAFAH1B2 ITGAD WWC2 AAGAB LRRC4 NOPCHAP1 SKA2 ALG11 SLC33A2 DRAM1 PSMG1 INO80E POLB ZNF25 DYNC1LI1 GALNT14 TTC5 UQCRC1 ADGRF3 UBQLN1 NUBP2 CYB5R3 NSD3 VCL CDKN1C TMEM158 DENR ZC3H12C FBXO31 NDUFA2 TMCO4 POLR1F MYO5B CNOT6 SLC36A1 YWHAH ARMH2 PRRT1 KLRC1 GUSB LAPTM5 PPP4C MYO1D ACSS2 CENPW LACTB2 MMP11 CD300A CNR2 TAPBP FXYD2 PDLIM1 HERC4 ERLEC1 IL12RB1 LIPC P2RX7 ISCA1 GABBR1 TMEM160 MARCHF5 CTSB ZSCAN21 IFNLR1 CDC25B GPNMB CLEC18C GALT STX16 RBM6 ITPR2 ZNF717 B3GLCT CLDN10 HS2ST1 COPA PTK2 FSTL4 TNKS CFAP44 TESPA1 IMPA2 ACBD5 CEP85 SLC26A8 BMF CELSR3 ICAM5 PI3 GPR108 AGMO TOP3A MAP3K5 NIF3L1 AKAP11 RTN1 HOXA2 CASP1 SNAP47 PACS1 BLOC1S2 PHAF1 EMILIN2 COA4 DNAJC5 GIT2 HAS1 CNOT12 SPI1 HIGD2A HRAS HLA-DQA1 ST8SIA4 SKIC2 PRKAG3 TINCR SLC35E4 PLEK CCDC137 ARPC1B CC2D1B MX1 NAV3 NDUFS8 PAFAH2 LHFPL6 ITGB1BP1 ANK3 DDX43 HS1BP3 LIMA1 PPP6R3 COMMD8 PCYOX1 GCHFR LRWD1 C10orf105 IFT140 SRR BAG4 ZFYVE26 CD34 HELZ TRPV4 AP3M1 STAT5A SEMG1 PIGP HSPBAP1 PKN3 HSD17B14 REX1BD BMPR2 TENT4B SEC14L5 SPECC1 GPSM2 ADAT1 RPN1 BEST4 RAB11FIP5 MRPL32 FCRLA BMAL1 CLIC4 POLE3 TBC1D8 VXN CDO1 TECPR1 HLA-DOA DNAJC5B ABCC2 DDAH2 ANK1 ARFGEF1 CALM3 NDUFA10 IFNAR2-IL10RB SAR1B PABPC1L TSKS ZNF142 TPD52L1 ARFGAP1 UTP14C ZNF224 SELENOT DPY19L4 DYRK4 N4BP2 RMI2 AXIN2 FN1 INPP5D VWCE PSMB8 CLCN7 SLITRK5 FTSJ3 CCZ1B VAPB LNPK TNFSF13 PPP2CB TXNRD2 NFE2L3 MYOM1 GSDMA CHD4 PSME3IP1 MTNAP1 DSP C5orf34 CCDC86 ADM2 CAAP1 CAPN3 MDN1 SNX19 DDHD2 SLFN5 ATG4B IER5 CYP21A2 SUPT20H GRIN3B DPEP3 ITM2C HACD3 IRF3 MICA HIP1 XRN2 ARSB FBXO41 GADD45B TIMM21 COQ2 TAF4 FPR2 MAP4 MASTL ZDHHC6 ENGASE CCR4 CPNE8 OSBPL3 CDKL1 MN1 CR2 DMXL2 SIGMAR1 ITLN1 DCAF12 CCDC106 POU5F1 CERK CNKSR1 TNFSF4 CDK5RAP3 HOXA1 GBE1 MSR1 TMED1 USP36 TLCD1 CTSC LSM2 ZNF514 EHD4 FBLN5 BLTP3B RPA1 PSEN2 TDRD3 SUGCT CEP41 TTC7A TCHP CD177 KATNB1 CDC25A CCZ1 DHX58 ABHD15 EFCAB5 YPEL3 DDX56 PRDM15 FOXP4 AKR1E2 VSIG10 VDAC2 ADD1 REXO2 ARHGAP25 SLC48A1 MYT1L PDCD5 CD2AP ZSCAN26 STOM MYBPH INO80B GNG8 RINT1 SPDYE2 UGDH INSC LRIG2 RWDD2A UBE4A RPS6KC1 SEC23B COL18A1 RAD21 VAMP8 PLEKHO2 BIRC3 WWOX ABCA5 ZWILCH RELT RPS23 RNF40 C19orf84 DUS2 SUN1 VANGL1 LSM7 TOMM40L ABCA7 A4GALT ZDHHC7 ADAM8 EPHX2 OXER1 G6PC3 CDV3 RACGAP1 CHSY1 DOCK9 TYMS PLOD1 SMPD2 CPT1A TDRD9 FAM153A SMIM30 INPP5B MYLK4 TGFBR2 AMIGO1 PPP6R1 FBH1 CD81 TMCC2 POLR2E SULT1A1 CCDC85A CLIP3 C4A AGER PHF14 SIRPB2 PIK3R1 CFDP1 ATG4C CYB561 AGA LUZP1 ST13 DEPDC7 VCPKMT GIMAP8 NHSL3 HSBP1L1 EBPL RPS6KA4 YES1 AUTS2 FAT2 DNAH6 GOLGB1 ZNF831 CEP104 SPPL3 INTS4 TCP11L1 SLC12A4 RPS6KB2 LCA5L JMJD7 ABHD5 KIZ GPX4 CDKAL1 KLHL29 TSPOAP1 TMEM9B CYP11A1 NLRC4 SARDH RHOD FKTN NLN DHDDS DAGLB XRRA1 ARFIP1 HPCAL1 NBPF3 OAF TMEM123 NDUFB2 UBE2G1 PITPNM3 FPR3 BTN3A2 TNFRSF18 GSAP PTP4A3 RYBP COG1 SCARB2 SNRPD2 RPL9 UFSP1 COG5 TSNARE1 STOX1 C19orf47 PRR13 DOK4 CACNA2D2 PHKB ELAC2 ZDHHC2 BRPF3 UAP1L1 RNF44 PNPT1 RNF130 NEK1 KLHL42 REEP1 NOAZFP GCA MADD APOBR MSANTD4 XPC RPL22L1 MCOLN2 NEB COMTD1 ZBTB22 CDKN2D CMC2 GGCT VPREB1 PES1 ADAMTS5 OSBPL5 MBLAC2 IL6 DRICH1 PRMT7 KLHL7 CLEC16A SIRPB1 NFATC3 PRICKLE1 SLC22A3 IER3 SPAG9 RABGGTA DNAJC27 BLVRA FASTKD4 SRGN DIAPH1 PLEKHG1 SHMT1 SF3A3 RTN4IP1 GMPR2 LACTB FZD3 VCF1 PISD CNKSR3 LRATD2 NUDT9 PARD6A GET1 GDI2 EXD2 BCAS1 HADH ADAP1 ELMO3 CEP68 GYPE PJA2 KIAA0513 PPIE IFT56 UROD METTL18 AMFR RPS9 SLC8B1 CLPTM1 NAA38 TRIM52 TUSC1 RNF168 SALL4 SLC22A5 TMA7B RUFY3 ARID5A MYBPC3 USP14 LARS2 PILRB TPM1 RUNDC3A TNXB RAB2B CTR9 C9orf85 CLNS1A FSTL3 DPYD FPGT-TNNI3K MAT2A CPEB2 ZDHHC11B BIK PROCR CPQ TLR1 ARHGAP33 TMEM176B TAF13 PIGV DCHS1 POLR3B ASAP1 DHX32 EFCAB14 HSPA6 MINDY2 EPHX1 SHTN1 ZNF28 COX11 GPR68 DDT CCER2 CSAD NAAA TMBIM6 TP53I13 IGHMBP2 ZNF707 SUOX PRKG2 STAB1 NPIPB4 NFXL1 EFL1 MYOF MYO18B TTPAL C10orf88 HLA-C TMED2 ARHGAP24 SCNN1D CRLF3 SIDT1 BTD RPL28 TTC27 TIMM22 ELOVL7 STBD1 SUSD1 TRIM7 NRROS TBC1D2 P2RX6 ZNF683 SETD4 YRDC SERPINB10 WFIKKN1 GAN BRD2 ADCY7 C9orf152 TVP23B ADCK2 NCAPG2 HILPDA DCXR PTGS2 AKR1C1 S1PR1 ADHFE1 HAUS4 BAIAP3 PEDS1 HSP90AA1 RIPOR1 ZNF425 ATP13A1 NUTM2D PSMD1 F2R GIGYF1 MAP3K7CL KCNJ12 SERPINC1 PHACTR2 KIF2A AXIN1 HCK CASD1 C1orf174 ESR2 RRM1 C5orf63 EVI2A DENND2C SCFD2 MAPK3 SERP2 GCM1 TRMT112 KLHL9 PI4KA DCLRE1B CXCL5 F11R C12orf60 NUP160 LOC124900372 PPME1 NUP205 EIF2AK4 TGFBI PNRC1 SERPINB6 MANSC1 HTRA3 TRABD2A MGME1 ATP5MF NCAPH2 ARMC3 AK1 KCNJ11 DBNDD1 UCKL1 TMEM97 RYR2 BMPR1A PRKCA PCSK5 INTS8 RBBP8 LILRA2 HAL KCNB1 GAS2 KLHDC3 DSTN ANKRD42 MAPKAPK5 RNF34 DRAP1 CCDC77 EPHB4 TAPT1 ZMAT2 LYPLAL1 N4BP2L2 SLC16A3 RNASEH2B MED20 TRIM56 NFE2L1 TBKBP1 EEIG2 ARGLU1 YIF1A GIMAP4 DAB1 ZSCAN9 APP PGF PRKCH ITGB1 SESN3 ELP2 LPAR6 SAP30L PLXND1 TM9SF2 DCPS QRSL1 DTX4 NIFK ZMYND8 MCM4 BCL6 MARCHF6 EEPD1 CARD16 SENP6 LMBRD2 NME4 PGAP3 C17orf75 PTPN22 PRXL2B TRPS1 RETREG2 C1QTNF6 C2 MAPK14 ATF6B ZNF544 SYNM PER3 ARRDC2 C5orf58 SLC35B2 SAXO5 JDP2 STEAP4 CCAR2 LSS SUN2 ARHGAP1 PROS1 GEN1 SP1 ARHGEF11 SNX11 TSLIG3C STMN1 PINK1 NCSTN BCO2 TEDDM1 SFTPD ARHGAP10 ANKRD26 ZBTB14 TMPRSS3 SLC7A5 KIAA0753 PLA2G4B KL GNPDA1 SF3B3 RHD PEAR1 RNF220 MPZL2 DERL3 TSEN34 USP22 RNF167 TUT7 BRI3 PRPF38A COL5A3 EIF5A CNPY4 GYG1 ADGRB1 CROCC PPP1R21 CKM ERBB3 KLRD1 ALPK1 APBB1IP TEC LAT2 GOLGA8R NPIPB3 MARVELD1 CCT6B WIPI1 PRKD2 IL2RB COPG1 RAB14 CCDC154 NUP54 UBE2L3 SCRIB EIF4A3 MARCHF8 RPL36 NFATC1 DPY19L2 SETDB2 MAN2B1 TMEM116 SLC44A2 PDS5A EPC1 CDCA7L GAS6 ARSA PGM2L1 IL33R BACH2 LAMA5 BCL2L13 RAVER2 RIOK1 TEFM ZNF721 MTMR10 RNF38 CCDC24 STAM AIFM2 DRD4 SGK1 GCC1 RBBP9 PALD1 KDM1B HNMT ELF1 SIPA1 WDFY2 VWF NIPAL1 CHI3L1 CATSPER1 RPTOR GNA13 ARL6IP5 MED1 TVP23C SZT2 TMEM127 MLH1 PHLDB3 UCP2 PKNOX1 TM7SF3 STIM1 RNH1 TTLL9 IMPDH2 CLEC7A PAQR6 AK5 ZFP30 CXCR6 PRKAB1 EXOSC10 LPAR5 HECW2 NDOR1 SLC35E2B RHOC MT1F ST3GAL6 SLC31A1 VPS33B SLC30A7 USP47 MROH6 LRMDA ZNF738 TRIM24 RNF10 NKIRAS2 C1orf122 NSFL1C F2RL3 SRA1 CEBPG RPL13A EXTL2 FOLR3 SLC7A1 USP6NL DEFA3 NSL1 CLHC1 HLA-A CERS6 VPS50 TSEN54 PDE3B SURF6 CCNL1 PPIG TAS2R5 RHBDD2 ADAMTS6 GINS2 ATP6V0D1 CHP1 FAM174A DCK CDK12 SPEN ATP5MC1 UGT2B17 GOLGA4 AQP9 NTPCR ZCCHC17 CD164 PTDSS2 POC1B TRARG1 ITGB7 SAPCD2 B4GALNT3 HADHB ZSCAN2 NCOA7 WNK2 AMZ2 LNP1 NUDT5 FTH1 SLC30A9 HPD TUBB AP1M2 ANKRD6 SMIM14 SNRPA DNAJB9 PHLPP2 EVA1B TRIM10 GRWD1 ZNF571 CUL7 TMIGD3 GTF3A WDR55 MBP TMEM88 GAA MCM9 GAL3ST4 COX5A U2AF1 KDM5A ITGAM GLI4 DBNL NAP1L4 GNPTG HNF1A STK11 AIG1 DDX59 HLA-DQB1 SLPI CUL9 CCN2 C11orf68 CORO1A NDE1 SLC23A3 MARCHF10 NAV1 IL16 EVA1C ZNF623 CALM1 SLC10A7 EEF1A1 RAB33B ZNF737 MEFV SIAH1 ALPK3 HPS5 TCF19 TMEM259 USF1 FCAR MRPL20 CSNK2B DPEP2 RABGGTB DEF6 ZRANB3 SPTBN5 ARHGAP15 TRADD RGS6 CASP9 PSMB7 EMC9 ACTR1A SAMD9L SFN MAPK8IP3 KCNMA1 ZNF217 CMTM3 TRIB2 AZI2 KCNJ15 TAFA2 SOX8 ZNF248 NAALADL1 UBP1 ZNF284 STON1 UVRAG UQCC2 ATP6V0B PUS7 MYBL1 GEMIN4 ILRUN SLC25A24 NBPF1 DHTKD1 MCCC1 ENOSF1 SLC20A2 DNM1L PPIL3 AANAT TRANK1 ISOC2 ATP5MJ FERMT3 SLK S100A10 RSPH3 WDR41 KHDRBS3 FAM120AOS GLDC IKBIP ME2 ITGB5 APEH CREBRF GTF2E2 IRAK1BP1 SC5D LRGUK TMEM120A LAMC1 CIPC NELFB CMTM6 NCKIPSD PRSS16 PKDREJ DMAC2L ZNF480 CHN2 MPC1 COPS7A SKP1 TRIM35 ADD2 ACADM TCEA2 PARG CPPED1 TANGO6 ADORA2B CLIC6 NOL6 ZNF223 DSC1 PPP5C TRAPPC8 PHC2 PIGM RUNX3 TMEM154 FHL2 RARS1 DCBLD1 RAB2A FSTL1 USP38 MRPL35 ACBD4 B3GALT6 TSFM UBE2O ABHD10 MPI KRTCAP2 COPB1 RCAN3 SPIRE1 RAB12 ASB1 HELLS CDK15 ULK3 ALS2 MOK SRPK1 TMEM150A MDFIC CPNE3 URGCP BRD7 ABCA1 PRXL2C TMEM167B ZNF429 ZSWIM5 CDC123 EPDR1 ASXL1 SLC26A6 NDST2 IL12RB2 COL11A2 BLMH NME6 SLC24A4 CCNJL GPX3 IRF2 ABAT LGALS9C OAS3 VPS35L PIAS2 RET HAUS1 B3GALNT1 C4B RETREG1 DHRS1 ANAPC13 ALG3 HLA-DQB2 NAXD RNF5 MRPS7 SPATA6L SLC9A3 KDM3B FRS3 DNTT ORC5 RITA1 TMEM260 SUPV3L1 TTYH3 MAF1 EXOC4 BRK1 NEGR1 PRRC2A TMCC1 ZNF333 KANSL2 LMBR1 VIRMA RND1 FASTKD1 MMACHC ATP5F1E RFFL IRAK4 PIGL NDRG1 SNAPC5 FEZ1 CTNS SHPK CCDC152 ETFDH GIN1 CHAF1A KPTN NUCB2 MAPKAPK3 EMC1 ETV6 WRAP73 SCGB3A1 SENP3 ITPR3 RGS3 GMDS LPIN2 LZTR1 ECT2L SEC13 SIRT4 UBAP2L UBTF YME1L1 PDK1 C3 BDH2 ADRM1 ZNF532 CHORDC1 SLCO4C1 SMARCD1 VIPAS39 EXOSC6 EPS8L2 DARS1 HKDC1 ZC3H6 PRDX3 THOP1 MFSD12 ARRDC1 FAM13A JKAMP CFAP58 CHN1 VPS35 PUS7L CDH1 SF3B5 NAE1 STX8 ZNF589 RCBTB1 NIT2 SERPINB8 LRRK1 GYPC LTAP1 AHNAK SUMO3 MYO10 ECM1 DAP3 ZNF780A NEDD4 CYTH1 DDX11 PLEKHG2 BCAR1 TMTC3 PPP2R3C CDH2 INKA2 VILL MARK3 SLC17A3 NPTX2 XRCC1 PYROXD2 GFOD2 CDC42EP3 TRMO MED27 FLYWCH1 C3orf38 CYB561D1 SP2 MAPK8IP1 LONP2 GLYCTK MSANTD3 SPAG1 RNF175 MAP3K8 SIRT1 SLC35B4 STRN3 REV1 RELCH PKD2 ABCA2 LIMCH1 SPRTN IRF1 ZFP62 MPO NME8 CNN2 GCNT4 TMX4 AFF1 TP53INP1 NMD3 HSD17B7 INPP4B CYB5R1 CCNE2 CCND2 PRELID1 GLTP WBP11 CD247 SLC39A8 SCAPER CLCN1 ADIPOR1 POLR2M ASCC3 GPR20 USP8 PCDH8 LSR RCAN1 IPO8 CORIN KCTD13 NOC4L PTPN13 GCNT2 ZNF184 MCM7 SLC33A1 MT1E GSDMB SNRPB ATP5MC3 LGALSL IMMT TMEM92 BACE1 ARHGAP5 IFT54 LDAH CDK13 CBX6 SPACDR IGFLR1 RCSD1 C1orf50 SLC29A1 CCSER2 ZNF496 NHLRC3 FANCE NIP7 TMEM9 HSD17B12 IRF2BPL TOP1MT COPZ2 VNN2 UMPS RFC4 P2RY2 LRRC61 CDC26 TXNDC15 IFFO2 AP2M1 WDR18 XPR1 NR2F6 NOP10 CTSH TSHZ3 LMNA CLPTM1L EFNA5 GTF2H1 GIMAP7 GABRR2 GBP5 CD70 RDH11 RAP2B ELOF1 CCDC62 C11orf21 INKA1 EML6 PLEKHA3 TIA1 ARHGAP18 BTN2A1 NANP SELENOO ANGEL1 ATP13A4 TMEM87A TMUB2 PLAGL2 MMEL1 MAU2 PCNX1 CASP5 CD300LF AP3D1 CD48 HBP1 ALDH2 CHCHD7 SLC35G5 BATF3 ZFP90 KLHDC8B CAPNS1 FZD1 XXYLT1 USP31 HOXA3 ARRDC4 GAB4 DNAJB13 UBAC1 CHMP3 MBOAT4 ZNF202 BECN1 RNF13 YPEL1 ELAC1 TDRD12 ZNF304 CD101 ANXA2R KIAA1191 WNK1 SLC49A3 ZNF550 SLC22A4 POLM RPL7L1 CHLSN LGALS9B SMIM1 KCTD15 JSRP1 MSRB2 CACNA2D3 UBR5 CPT1B BTN3A1 NAT10 ATP8B4 KCTD6 DDX50 NEDD1 NEIL2 GNAQ FRY ID3 TIPIN CRTAP ACP3 R3HCC1L EML2 NUDT19 CEP170 RSAD1 TRDMT1 MEIS3 GIT1 HEXD AMPD3 EIF2D PTPN1 PLXNB2 WDR37 PARVG SHE TREML4 DRC9 NDUFB1 ZNF586 SMARCE1 AFF3 CDK5R1 ORMDL3 CHCHD10 UTP4 TLR5 C1orf21 KDELR1 FAM241A NARS2 POLR3H KNTC1 TM7SF2 NIPSNAP2 NUDT17 TYW1 PPP4R1 TNFRSF14 UBE2I SLC25A23 CLTB SLC35B3 CFAP36 NUMA1 THNSL2 KIAA0586 BORCS6 ZNF121 ATF1 B4GALT4 CSTA SEC23IP ZSWIM7 SART1 TMEM42 NAA35 MTRR TCF25 CGGBP1 SPAG7 EIF2S2 HADHA LRRC8C

Column: 12967_2025_7353_MOESM1_ESM.xlsx-TABLE_S5-Unnamed_1
Genes (362): MPI IL10RB NPDC1 SH3BP1 RNASE4 PARP1 EREG ADGRE1 PSG1 ECHDC3 LMOD1 CPXM2 PALM2AKAP2 PTPRK PTGR1 CA2 SEMA3G ACP1 ITIH3 VAMP8 C7 ASAH2 IDI2 STC1 ADGRD1 NHERF2 ENPP7 PROCR CSDE1 ABO TNFAIP8 MCFD2 EFCAB14 PTPRN2 HIP1R SPINT3 GLRX5 CRISP3 ARHGEF10 ST8SIA1 POSTN LY9 MYOM3 CRISP2 SMOC2 ASGR1 C8B PCOLCE DPP10 TBC1D17 FNTA SERPINB8 TNFSF14 SPINK8 CD38 C5 IL18BP TNXB FKBPL NRP1 CD276 RARRES1 BST1 VCAM1 TNFRSF4 EPHA1 CNTN2 FAM13A CD8A TPSD1 PXDNL SMS MYOM2 BGN CREG1 TNFRSF9 SHMT1 WASF1 ACE ACADM GALNT3 JAM3 CLEC4M S100A14 SPRR3 TMEM132A UXS1 CD36 AIDA PAIP2B XG ALPI CHL1 FKBP4 CSTB TSPAN7 LRPAP1 RABGAP1L BMP10 FST SEZ6 EFHD1 DBI DTD1 STX7 EPHX2 COMP PALM3 CLEC6A ERBB3 COL15A1 PTX3 PECR SHISA5 CNTN4 CD300LG KRT18 NFATC1 FOLR1 SLC51B CHCHD10 PLXDC2 ACADSB SIAE NFATC3 UMOD AKR7L SORT1 AHNAK2 LRG1 OLFM4 LRP1 ITGAL CCL24 ADAMTS8 CASP8 EPHB6 C1QTNF6 APOA1 KHK ITGB2 MUC2 ERMAP PPIE VWC2L ALDH1A1 FKBP5 FGF19 EFEMP1 SCLY SERPINA12 CEP85 JCHAIN PI3 CTHRC1 TMPRSS5 MZB1 FLT1 ARSB TNFRSF11B SNED1 EVI5 ICAM5 BTN2A1 CPOX ANXA5 GRP IL36R RASSF2 CCER2 PRTFDC1 MYL3 BPIFA2 TYRO3 AREG CPA1 MOG SERPINC1 NUBP1 HLA-DRA CCL27 AMBP FGF23 FAM20A PON1 PSAP SEMA3F GALNT5 CEACAM19 HNMT TFF1 PDIA5 CLEC1A REG1B TNFRSF6B LPL COL24A1 CA13 VSIG10L FN1 NFASC PTH CA14 ADH1B GLO1 FABP1 ENPP6 VWC2 NENF CD177 PNPT1 MAPK13 DUSP29 SEZ6L IMPG1 BACC1 GFER LTA4H NOMO1 CSPG4 CD74 CCL11 MMP8 SAA4 FCGR2A AHCY STAU1 PYY CDH15 GGT1 SDC1 DPP4 NCAN GAST ANXA11 SORBS1 EFNA1 SPINK1 LAMP3 BMP4 SERPINA6 KLK1 TRAF3 RAB2B BTC ENG SCP2 TXNL1 CXCL9 SUSD4 TTN PON3 ANGPTL1 RBPMS EFNB2 CEMIP2 MCAM VSIG10 BOLA1 CLPS SERPINA11 DNM1 TREML2 SERPINA1 EIF1AX HDDC2 SPINK5 CASP10 GPR37 DNAJA4 SPTLC1 UROD FAM171B PKLR FXYD5 MUC13 CEP170 TRIM21 LTB EHD3 SERPINA5 LEFTY2 CNTN5 FASLG PTPRS FUT3 EDN1 PCDH1 CD244 PPCDC PDZD2 CHI3L1 CNTNAP4 GALNT10 CILP LTBP2 DAPK2 C2 CFHR4 HMCN2 SWAP70 ATXN3 AMY2A NUDT5 FSTL1 PRKAB1 NPPB CHRDL2 SHPK ATP6V1D RNF43 GYS1 DDHD2 GM2A ANGPTL7 PHOSPHO1 QSOX1 RELT ITGAV AHSP GSTT2B PNLIPRP1 GAL CEACAM16 RRM2 PAXX ACHE DLK1 GDF2 IDUA XPNPEP2 NCR1 CD46 GLRX MAP4K5 CEACAM5 ADAMTS4 EXTL1 MORF4L2 SCGN AMY2B LUZP2 PER3 CD1C SRPX SIRPA SPINK2 MMP7 INHBB MUC16 MTHFSD QDPR ASPN GFRAL GP6 TOR1AIP1 LYZL2 MLN ATF2 CXCL3 CCL25 TRIM40
